Paper: PMC5279872
Gene lists read by software from the paper's tables and supplementary files (Rummagene). Names were converted to human gene symbols, whatever the organism studied; row order is not kept.

Column: v1.xml-Table_1-Locus_Nearest_Gene
Genes (16): TP53BP1 GFI1B FABP6 RASSF3 SHROOM3 HLA-DRA S1PR3 SLC2A9 ZNF311 HLA-B CCND3 ABCA1 APOH GCSAML THPO NPRL3
